Paper: PMC8306068
Gene lists read by software from the paper's tables and supplementary files (Rummagene). Names were converted to human gene symbols, whatever the organism studied; row order is not kept.

Column: diagnostics-11-01222.nxml--Gene_Loci
Genes (10): COL11A1 FGF2 MMP1 MMP13 GDF5 ADAMTS5 FGFR1 SOX9 COL1A1 FGFRL1
